Paper: PMC6406734
Gene lists read by software from the paper's tables and supplementary files (Rummagene). Names were converted to human gene symbols, whatever the organism studied; row order is not kept.

Column: cells-08-00089.nxml--Metabolic_Targets_of_p53
Caption: implications of functional antagonism between ERs and p53 on their metabolic roles? Shown in **Table 1**  List of genes and proteins regulated by both ERα and p53G6PDSREBP1RepressionPFK1(PFKM)ActivationPGM1PDK2PCK1HK2GLUT1(SLC2A1)GLUT4(SLC2A4)ME1ME2TIGARPARK2SCO2LPIN1CPT1CGLS2MCD (MLYCD)
Genes (14): G6PD PRKN LPIN1 ME2 GLS2 SREBF1 TIGAR ME1 PDK2 HK2 PGM1 SCO2 CPT1C PCK1
